Paper: PMC9675829
Gene lists read by software from the paper's tables and supplementary files (Rummagene). Names were converted to human gene symbols, whatever the organism studied; row order is not kept.

Column: 41467_2022_34754_MOESM6_ESM.xlsx-SD4-Unnamed_2
Caption: classification (Fig. 2C). In addition, we noted a gender bias in the misclassification with 2**3**  Supplementary Dataset 3-21
Genes (205): SGTA, UNC5D, ENTPD1, GFRA2, F2, APOB, ROR1, IFNGR2, NCAM1, GRN, NACA, MFGE8, GDF5, PLAT, CHRDL1, FAM107B, CDH6, SIGLEC7, IGFBP6, SEMA6B, DKKL1, CTSA, GHR, SELE, LGALS3BP, KLK7, CHI3L1, ASGR1, MAPKAPK3, CCL22, PROC, OMD, DBNL, PAFAH1B2, REN, LDHB, RAC1, CD36, ESM1, TNFAIP6, PRDX6, CCN4, SEMA6A, ADGRE2, CD59, TIMP2, GP6, CDNF, CCL23, IL5RA, IDUA, FTCD, ANGPT2, YWHAB, ACP5, MB, NPPA, IGFBP2, INS, BCAN, CHKB, TNFSF12, SLPI, KLK14, SEMA5A, GPNMB, CD93, SUMO3, UBE2N, EIF4G2, FGF1, SHBG, RGMB, IL1RAP, CTSF, MIA, INSR, CTSZ, F10, PLXNB2, HP, LMAN2, LPO, CA13, GDF15, TP53, CTSD, ALDOA, L1CAM, POR, PLXNC1, C2, CST3, PPY, STC1, CFL1, CNDP1, SERPINA1, SPP1, IL2, KLKB1, GCG, NAPA, ACY1, PLA2G7, MPO, BMPR1A, GPD1, OPCML, STX1A, SNCA, F9, COLEC11, PIANP, C7, CFI, PDE2A, GSTP1, PCSK7, NOTCH3, CNTN2, FGF7, TPI1, RET, PPIA, APOM, LIFR, TFPI, IL1R2, EDA, SELP, POSTN, MRC2, WIF1, SELL, CFB, RTN4R, CDH1, SERPIND1, HTRA2, BMP1, SPOCK2, PPP3R1, F11, GHRL, C3, SLITRK5, PYY, JAM2, NOG, DKK3, LGALS4, NAGK, DCTPP1, CRP, PRSS27, S100A9, AGRP, EFNB2, TGFB3, SFN, NRCAM, S100A4, EHMT2, TYK2, IL19, FABP3, CD163, GSN, ENPP7, CST6, IGFBP1, EPHB6, GNS, CLIC1, TGFBR3, C5, CRYZL1, IBSP, H3C1, IGF2R, RELT, LYZ, SMOC1, IGFBP4, YWHAE, ERP29, UFC1, CLEC11A, TKT, ASAH2, NTRK2, ACAN, RAC3, UBE2G2, ENO2, ADIPOQ, WFIKKN2, SOST, IL1RN, AIMP1, CXCL12, IL18R1, AGER, CXCL8

Column: 41467_2022_34754_MOESM6_ESM.xlsx-SD14-Unnamed_7
Caption: classification (Fig. 2C). In addition, we noted a gender bias in the misclassification with 2**3**  Supplementary Dataset 3-21
Genes (28): APOM, CST6, CCL23, BOC, WIF1, CD27, MIA, EFEMP1, LIFR, F11, LEP, MMP2, NCAM1, CTSD, SOD2, FSTL3, NTRK3, AGRP, C2, PLXNB2, TGFBI, CD59, BCAN, IGFBP1, DKK3, SPARCL1, RGMB, OMD

Column: 41467_2022_34754_MOESM6_ESM.xlsx-SD20-Unnamed_1; 41467_2022_34754_MOESM6_ESM.xlsx-SD20-Unnamed_8
Caption: classification (Fig. 2C). In addition, we noted a gender bias in the misclassification with 2**3**  Supplementary Dataset 3-21
Genes (1219): CCL17, KLK13, LDHB, BAD, CLIC1, MAPK3, IGFBP2, HJV, GCG, GSTA3, TNFRSF10D, KLK3, IL36A, AGER, IL11, SERPINA1, IMPDH2, THBS2, TMPRSS15, CDH1, ANXA2, DSC3, BMP1, KLK5, MMP13, CAT, ANGPT4, BMPR1A, RNASEH1, PSMA6, GZMA, RARRES2, TNFSF4, PPIF, MMP16, AFM, COL23A1, LRPAP1, NPPA, LYZ, FYN, SGTA, KLK14, DAPK2, TNFSF12, ERAP1, GRB2, SYNCRIP, KREMEN2, NRG4, MEPE, LRP1, LCK, MCL1, LTA, LYPD3, MMP14, SERPINF2, H2AC25, AMIGO2, SPHK1, IL15RA, FCAR, HGFAC, ENTPD3, PSPN, COLEC12, INS, CCL5, MMP7, MAP2K3, CHEK2, JAML, SPARCL1, EPB41, MMP10, FGF17, TEK, CD47, IL37, MED1, CCL7, NTRK3, TPM4, TG, THPO, CRK, IFNGR1, CCNB1, EIF4A3, CFL1, TNFRSF8, CDC42BPB, GRP, LY9, PCNA, LCN2, PGK1, TEC, TIMP2, PARK7, TXNDC12, INHBA, AZU1, IL1R1, BMPER, IL4, DBNL, HSD17B1, FLT3, SBDS, NRCAM, LRRK2, DKK1, EPHA2, IL6R, LGALS7, EFNA5, F3, HK1, THBS4, CDH3, MAPKAPK2, HRG, SECTM1, FETUB, NEGR1, MASP1, MMEL1, IL7R, GHRL, KRAS, HGF, DNAJC19, SPHK2, STK16, JAG2, OMD, FGG, FCGR2B, FAP, PRSS3, FRZB, CCL18, EDA, EHMT2, IFNL1, PLAU, ANXA5, TNFSF11, NCR2, PDXP, WFIKKN1, LMAN2, AGRP, SSRP1, BMP10, LIFR, KPNA2, DNAJB1, NAPA, BST1, UFC1, CAMK1D, GPI, KLK11, JUN, MMP8, SPP1, ICOSLG, PROS1, CRELD1, PRKCA, B2M, CNTF, GFRA1, PCSK9, HK2, AURKA, IDE, IL1RAP, HIPK3, FAS, SERPINE2, VIP, UBE2L3, VEGFA, NACA, EIF4H, GDNF, IL13, SMOC1, IL1RAPL2, RPS3, C6, BTC, ARSA, ENO2, CXCL6, EDAR, LDLR, CNDP1, SELE, IFNA7, PRL, CHRDL1, LPO, GDF11, GSN, IL1R2, NR1D1, SKP1, SEMA6A, VEGFC, PPIA, TNF, PIANP, PAFAH1B2, EFNB2, CSF3, KLRF1, BOC, IL12RB1, MRC1, TNFSF8, PRDX1, CRP, FAM3D, IL17A, IL1A, LYVE1, SNCA, APOM, ADAMTS13, CLC, CHIT1, LUM, RB1, GFRA3, ABL1, ADM, XRCC6, FGF16, CNTN5, PEBP1, HSPB1, LCORL, SLITRK5, PTN, PA2G4, CSRP3, CX3CL1, F2, EPHB4, MATN2, AIP, PES1, CCL16, BGLAP, HDGFL2, SHH, CSF1, PDE3A, TNFRSF11A, GNS, ICAM1, CAMK2D, A2M, MAPK8, FCN3, APOA1, ADAMTS15, BTK, CFI, FGF10, RAC3, IL17RC, BCL2L2, PFDN5, PGF, LAG3, NTF3, RAN, PIM1, BSG, FTCD, MBL2, TGM3, OLR1, PROK1, BCL2, BMPR2, IGFBP4, GPD1, DPP7, CKM, SRC, AMH, CCL28, HPX, APOD, CPB2, CLEC1B, KDR, TNFRSF17, ROBO2, IL3RA, CTSH, ACVRL1, PTK6, THBS1, LILRB2, HNRNPA2B1, CASP3, TPI1, CD244, GAS1, WIF1, TIMP3, CCL8, S100A9, MAPKAPK3, LTA4H, KYNU, SFN, F9, MAP2K4, CAMK1, LBP, PDXK, CXCL11, CSF2, ENTPD5, SERPINA5, MMP3, EGF, PAK5, NGF, LTBR, DHH, ADCYAP1, SIRT2, IGF2R, CRTAM, MMP9, IL18BP, CHST6, SERPINF1, SERPIND1, CXCL10, CTF1, ALDOA, DCN, IL3, CXCL16, PGM1, PYY, MAPK13, LRIG3, GH1, EPHA1, EIF4G2, METAP2, TFF3, WNT7A, CHEK1, CNDP2, NME1, EPOR, BCL6, RTN4R, ISG15, FLRT2, CA4, TNFRSF13B, PRKCI, GPC2, TK1, FAM3B, CAMKK1, IL2, IL18R1, NRXN3, ARG1, IFNA2, KLK4, YWHAB, DPT, SIRPA, SFTPD, MYBPC1, CTSE, CA3, NUDCD3, EPHB6, DDR1, IL27RA, PGD, INSR, SPINT2, TNFRSF13C, HBEGF, IGFBP1, GP1BA, GCKR, ACE2, IL10, GPC5, TNFRSF1B, DKKL1, ANK2, MDM2, DUSP3, FAM107A, F11, NOTCH3, HAAO, ICOS, IGFBP3, CD226, KIR3DS1, RAD51, GFAP, ANGPT1, STAB2, AKR7A2, HAVCR2, EIF5, MFRP, NTF4, CD4, ERBB2, ADAMTS1, AMN, NTN1, EFNA2, HS6ST1, SCARF2, CST7, MYC, LRP8, LRP1B, SPON1, GPT, GNLY, PIK3CG, CTSS, SOD1, ADAMTS4, KIR3DL2, AKT2, STAT6, CHL1, ECE1, PRSS2, SIGLEC7, GRK2, IFNGR2, CYCS, GPC3, IL22, PRDX5, CAMK2B, EFNB3, RET, PRKCD, LEPR, IL13RA1, SHC1, AGT, CCL23, F10, ENG, FGF19, NID1, CTLA4, GDF5, EPHA3, ICAM3, S100A12, ESD, TACSTD2, CLEC4M, PPY, LTBP4, DKK4, CSK, NTRK1, CAPG, SMAD2, CNTN1, APOE, CD59, CDH15, CSF3R, SET, CHST2, UNC5C, PSMA1, FGR, UBE2I, CKAP2, CFC1, ADGRE2, LRRTM1, JAM3, SERPINA4, SEMA6B, HMGCR, TNFSF9, CAST, CCL20, SPOCK1, CDC37, YWHAQ, IL17F, TGFB1, PIGR, RETN, TPO, EEF1B2, SLC25A18, SCGB2A1, IFNG, CA1, TNFRSF21, CBX5, SPTAN1, DSG1, MST1R, TNFSF14, FGF20, GHR, CXCL8, CTSA, CD84, NOTCH2, TGFBI, FLT3LG, GSTP1, ENO1, PDE7A, FGF5, REG4, CD163, MRC2, NSFL1C, SERPINA7, SOST, BRF1, VTA1, PEX5, TNFSF15, IL36B, STK17B, DIABLO, BMX, IGFBP7, NAMPT, LTF, ICAM5, FCGR1A, PDGFB, KLKB1, IL10RB, FGFR2, TNFRSF18, RASA1, CST6, CXCL5, MFGE8, NMT1, ANG, UBB, DKK3, NOTCH1, HEMK2, PIAS4, CD33, ANXA6, TLR2, SELP, WNK3, IL16, CD86, VWF, FLT4, PCSK7, MAP2K1, IL17RA, PRKCB, PLAUR, FER, ENTPD1, CTSD, PPIE, MAPK9, ISLR2, HCK, DDX19B, ADAMTS5, TOP1, C9, MMP1, TPSG1, ANGPTL3, CRISP3, CDH6, ESAM, STC1, RAC1, DSC2, CD40LG, LEP, IFNB1, IL1B, TYK2, LGALS2, CST1, NOG, ARPP19, ARID3A, COLEC11, TNNT2, ULBP3, PPIB, COTL1, LIN7B, PSME1, GRN, JAK2, PTH, EFNA3, PLA2G10, PDK1, TNFRSF19, PPP3R1, CNTFR, FGF2, CCN6, CFP, GPC6, AKR1A1, TLR4, RPS6KA5, SIGLEC14, HDAC8, CDH12, EPHB2, CPNE1, MPO, PECAM1, FOLH1, PDE11A, PDGFC, MPL, HNRNPAB, CTSV, EREG, H2BC21, C1R, H1-2, MST1, FCN2, FGF7, RPS6KA3, FGF9, SIGLEC1, MET, CKB, TIMP1, CLEC7A, ACY1, PDGFRA, C3, UBE2G2, FCN1, CST5, MATN3, MMP17, SFRP1, COL8A1, S100A6, TPM2, ACP1, GAPDH, TF, CFD, HIF1A, MAPK1, IL18RAP, CMA1, CNTN4, PRSS1, SMPDL3A, SEMA3E, PAK3, IL24, KLK7, HHLA2, CA7, APOB, DCTN2, SUMO3, OAS1, CSF1R, KLK8, CD38, ELANE, SCARB2, EPO, FABP5, SEMA3A, PROC, CA13, FCGR3B, ESM1, SHBG, SIGLEC6, CST3, FLRT3, CHI3L1, CD22, FAM107B, CA6, SLAMF7, LGALS8, BCAM, PPID, CTSC, IL12RB2, DLL4, CA9, IDUA, CPE, REN, PDGFRB, IL5, FUT5, RSPO2, RBP4, TGFBR2, HP, ENPP7, BCAN, KIF23, PLA2G2E, C7, PON1, ABL2, NRG1, SPARC, UBE2N, CD48, RPS3A, GOT1, MMP2, MUC1, NTN4, PLK1, FGFR4, PLAT, SORCS2, GDF2, GDF15, PTPN6, FABP1, APOL1, IFNA10, LY86, L1CAM, CAMK2A, BIRC5, FGFR1, IL7, TNFAIP6, IL20, GRAP2, PTPN11, ASAH2, FASLG, HAMP, CXCL1, SELL, LGALS4, APP, SERPING1, CXCL13, ATP5F1B, POSTN, VSIR, IL6ST, IL22RA1, IL22RA2, ASGR1, CDH2, NRXN1, PLA2G1B, ROR1, CRIPTO, CCL21, UFM1, CASP2, LGALS3BP, CD200, VCAM1, KEAP1, KIR2DL4, EFEMP1, ADSL, TFF2, KIT, PTGS2, SEZ6L2, PRSS22, CLEC11A, SNAP25, SCT, HTRA2, IL5RA, PRKCZ, AHSG, CD274, ANGPTL4, PRSS27, APCS, TIE1, PTPN1, ADIPOQ, PGLYRP1, KLK12, XPNPEP1, MDK, SERPINC1, RGMB, FGF12, HMGN1, ETHE1, DCTPP1, CADM3, BPI, BMP7, FGF6, VEGFD, CCL14, MSN, PLG, CTSF, ACP5, VAV1, MMP12, AGR2, AK1, LGMN, RXFP1, SERPINA10, H3C1, TFF1, CNTN2, LGALS3, CFH, CST2, F7, CFB, CD5L, TGFB3, YWHAZ, TPT1, BIRC7, CFHR5, IL6, LSAMP, CCL24, SH2D1A, UBC, SOD3, DDC, MAPK11, GP6, PDE9A, POR, CTSZ, SMAD3, SLITRK1, IL19, UNC5D, AFP, CD209, OPCML, LCMT1, TNFSF13B, MAPK14, PTEN, IGFBP5, LAYN, CADM1, PF4, CDNF, CCL13, RPS27A, MSTN, ZAP70, GZMH, TFPI, HSPA8, HSPA1A, EIF4EBP2, FGF23, BGN, HAPLN1, IL17B, IL17RD, POMC, CD109, IGF1, ANGPT2, TNNI2, PTHLH, COL18A1, IL1RN, IL2RG, BCL2L1, MSR1, GDF9, NANOG, TNFRSF4, PI3, OCIAD1, CD177, CTSG, PLA2G7, STIP1, AURKB, IL23R, NCAM1, MICA, ADGRG5, GPNMB, SERPINA6, CD55, FN1, CA2, KNG1, FCER2, C1QBP, NLGN4X, SEMA5A, CALR, CST4, USP25, FGFR3, TNFRSF6B, MAPT, CCL4L1, EDA2R, ZNRF3, STAT3, TNFRSF14, ROBO3, PDE4D, NAGK, FGF1, GZMB, JAM2, BCAR3, RPS7, TGFBR3, CTSB, DSCAM, CDH5, ARSB, ULBP1, ARTN, TYMS, DDR2, IL9, CYP3A4, GDI2, ALCAM, IGF1R, IL25, SST, CCL3, FGF8, ICAM2, CHGA, CA10, HAT1, FUT3, S100A4, GFRA2, IL36R, ADAM9, STAT1, NXPH1, DYNLL1, PPA1, FLRT1, HSPD1, SERPINE1, EFNB1, CCL1, BID, KRT18, S100A7, PKM, PDGFA, TGFB2, VTN, PDCD1LG2, CD27, TBP, IFNAR1, HINT1, CMPK1, SNRPF, C2, AIMP1, IL17D, PRTN3, CCDC80, REG1A, FGF4, SNX4, PRDX6, TSLP, PRKCQ, ATP5PO, EPHA10, LILRB1, PAK6, HMGB1, MATK, ERBB3, NCK1, CD93, CHKB, PLCG1, OSM, RSPO4, NME2, ALB, MDH1, LMNB1, OLFM4, FGF18, ANXA1, STUB1, NR3C1, BCL2A1, CLU, YES1, H2AZ1, TYRO3, MB, NRP1, SIGLEC9, MAP2K2, FSTL1, BIRC3, FCGR2A, PLA2G5, TP53, TNFRSF11B, UCHL1, FABP3, CXCL9, HMOX2, SOD2, IMPDH1, HNRNPK, FST, CSNK2A1, FSTL3, CRYZL1, PRLR, EIF5A, TKT, TPM1, KLRK1, ADAM12, CDKN1B, CD83, NCR1, TNFRSF10B, NCR3, MICB, KLK6, PDE2A, CCL22, EPHA5, TNNI3, CCL26, HSD17B10, NID2, WFIKKN2, PLXNB2, CCL27, CCN2, CD63, CHST15, CCL2, RNF43, LRRTM3, TNFRSF10A, IBSP, DLL1, DYRK3, MAPK12, PRKCG, IL34, LGALS9, ING1, YWHAE, MAPKAPK5, SLAMF6, LYN, ESR1, JAG1, PSME3, IL20RA, XCL1, CD207, TNFRSF12A, HSP90AB1, RGMA, IL4R, P4HB, ACVR1B, C5, METAP1, IL17RB, PLA2G2A, TNFSF18, CD300C, TBK1, CDON, TNFRSF1A, TNC, PSMA2, NPPB, IDS, SERPINA3, RPSA, PDPK1, COMMD7, CCL15, EFNA4, SCARF1, IFNL2, PTK2, TPSB2, NTRK2, PSMD7, SPOCK2, HPGD, ERBB4, CCL19, TNFRSF9, CCL3L1, IGFBP6, PDE5A, KIRREL3, EPS15L1, NBL1, NAAA, MIF, CCL25, ECM1, MSLN, CCL11, CD200R1, BMP6, BDNF, ACAN, CASP10, CXCL12, ANP32B, PLXNC1, GREM1, RELT, PPBP, AREG, IRF1, CEBPB, PGAM1, PRKACA, DYNLRB1, MIA, TAGLN2, PTPN2, PAPPA, FCRL3, CD70, ERP29, IL2RA, IL33R, RBM39, KPNB1, CD36, SLPI, SAA1, HIBADH, CD80, MBD4, PDIA3, STX1A, KAT6A, ITIH4, IL10RA, AIF1, SPINT1, CRLF2, F5, EGFR, CCN4, PDE1A, ULBP2, RSPO3
